Paper: PMC4259356
Gene lists read by software from the paper's tables and supplementary files (Rummagene). Names were converted to human gene symbols, whatever the organism studied; row order is not kept.

Column: pone.0114530.s009.xls-wound_inflammation_desmoplastic-OB-BMST_DTF
Caption: genes of the grey area represent a potential osteotropic signature (complete list reported in **S6 Table)**  Overlapping genes of the OB-BMST with wound, desmoplastic response, non-osteotropic and osteotropic gene lists. (XLS)  Click here for additional data file
Genes (32): DKK3, COL8A1, THBS2, LOX, AEBP1, COL11A1, SDC1, COL6A1, POSTN, ADAM12, FN1, DPYSL3, MAFB, SPON1, COL3A1, COL5A2, SERPINH1, MFAP2, COL5A1, COL6A2, ID3, LOXL1, BGN, COL1A2, COL1A1, CCN4, SPARC, CTSK, ITGB5, SRPX2, GJA1, LUM

Column: pone.0114530.s009.xls-wound_inflammation_desmoplastic-OB-BMST_CSF1
Genes (6): CSF1R, CTSL, CTSC, C3AR1, APOE, NPC2

Column: pone.0114530.s009.xls-wound_inflammation_desmoplastic-OB-BMST_CSR
Genes (8): REV3L, PLOD2, IDI1, TFPI2, EMP2, MT3, ID3, SDC1

Column: pone.0114530.s009.xls-wound_inflammation_desmoplastic-OB-BMST_Inflammation
Genes (41): CD2AP, TNC, ATP6V1A, CD68, MMP13, C3AR1, DLX3, TGFB3, CSF1, COL5A2, HEXA, TYRO3, C1QC, IL4R, COL6A2, ADCY4, ANXA8, MSR1, MFAP2, FBLN1, PTGIS, TEAD2, MMP9, APOE, VDR, CTSB, ALDH1A3, EFNB1, RCN2, COL6A3, SOD3, CTSA, TIMP1, RHOC, SERPINH1, PPIC, NECTIN3, ADAM9, SERPINE1, EMP2, TGM2

Column: pone.0114530.s009.xls-non-osteotropic-upregulated
Genes (61): APP, NTN4, MMP2, PGF, ITGA5, IRX3, MGP, PDGFRB, SNX10, PMEPA1, SPSB1, RGS3, PODXL, COL15A1, HTRA1, SMOC2, GRB10, TFF1, GNA11, RCN1, STAB1, MYO1B, F2R, ENPP2, NOX4, COL5A3, ADGRL4, HTRA3, PRRX1, FAP, BCAR3, SOCS3, ITGBL1, MFGE8, PLS3, COL4A1, KCNE3, RAB34, NRP1, PRSS23, DNASE1, COL4A2, IGFBP7, LAMA4, CFH, PMP22, IL33, PCDHGC5, FLT1, TCF4, PTMS, DCN, TREM2, HEYL, TUBA1A, TCIM, LPL, JPH3, AOPEP, PYCR1, FLNB

Column: pone.0114530.s009.xls-non-osteotropic-downregulated
Genes (18): DYRK3, UGT1A3, CHEK1, LIPG, TAC3, ACKR1, UGT1A5, HDC, ANKRD22, SLC22A4, CEP70, UGT1A1, ANLN, STAP1, UGT1A9, UGT1A6, RAB27B, EXOSC7

Column: pone.0114530.s009.xls-osteotropic-upregulated
Genes (70): ADAMTS4, PLK3, SLC26A2, FSTL1, RGS4, APBB2, VCAN, ABCG1, NRP2, TM4SF1, CALD1, SLC1A4, ITGAX, CALU, GPX8, SCPEP1, IGFBP3, GPX7, CD99, SDC2, RAI14, RGS5, ENPP1, LIMA1, SPARCL1, MARCKS, EMP1, GPC1, EFNA1, MMP14, GLIS2, TIAM2, PARVA, C1QTNF6, FARP1, IBSP, FMOD, GPC4, CTSZ, FAM114A1, NOTCH3, RCN3, MTCH1, ENC1, TMEM132A, BOK, CD276, P4HA2, LGMN, S100A10, PSAP, JUN, MS4A7, ACP5, TIMP2, MCAM, GASK1B, RGS16, COL13A1, CYB561, RPL13, SEC31A, CPXM2, ZCCHC14, ASPN, C1QTNF5, EHD2, HSPG2, NES, NIBAN2

Column: pone.0114530.s009.xls-osteotropic-downregulated
Genes (18): CCNB1IP1, GAS2, NMNAT3, PIP5K1B, TOMM70, MXD3, ZCCHC3, SARNP, PCF11, HSD11B1, EEF2K, CAPRIN1, SFPQ, PDK1, REV1, PSMG1, WDR36, PRKDC
